Paper: PMC11459034
Gene lists read by software from the paper's tables and supplementary files (Rummagene). Names were converted to human gene symbols, whatever the organism studied; row order is not kept.

Column: MOL2-18-2407-s001.xlsx-1B_Cases_composite_mutations-Unnamed_1
Genes (42): CCND1, PIK3CA, HRAS, SETD2, FOXA1, CDKN2A, ETV6, RHOA, CTNNB1, KRAS, EEF1A1, KIT, TP53, ERBB4, TP63, STAT3, FGFR3, SMARCA4, AKT1, JUN, EGFR, RRAS2, PIK3R1, SLIT2, PTPN11, ERBB2, PBRM1, NRAS, BRAF, MTOR, VHL, SMAD4, CDH1, STK11, AR, DICER1, ERBB3, PTEN, PDGFRA, PTK2B, PPP2R1A, DIS3

Column: MOL2-18-2407-s001.xlsx-1C_cases_with_multiple_genes-Unnamed_1
Genes (10): PTEN, PPP2R1A, ERBB2, EGFR, PIK3CA, SMAD4, PTK2B, TP53, RHOA, KRAS

Column: MOL2-18-2407-s001.xlsx-1E_Excluded_datasets-Unnamed_1
Genes (26): EGFR, TRIM24, VIM, PRKCI, KMT2C, RBBP7, PIK3CA, FBXW7, CUL5, CHEK2, ING2, PTEN, TP53, RB1, CDKN2C, APC, CSF1, KRAS, ETV6, RHOA, DPP4, ALOX15B, ERBB2, BRAF, NRAS, PPP2R1A

Column: MOL2-18-2407-s001.xlsx-1E_Excluded_datasets-Unnamed_7
Genes (7): DICER1, HRAS, GNAS, KRAS, AKT1, NRAS, BRAF
